Source: Rummagene, which extracts columns of genes from supplementary tables. Genes are given as human symbols even where the study used another organism, and not in the table's order.

Genes (10): CCR1, MYC, LPL, FGF2, KAT2B, GNAI3, PSMA2, APOB, NFKB1, EIF2S1
Column: 41598_2024_Article_76949.nxml-Table_1-Genes

Genes (74): IL12RB2, TBX2, CLNK, PLA1A, DEPP1, CCL3L3, HORMAD2, SIGLEC14, PGBDF, SLC35D4, GPX5, CPS1, OR2M4, IFI30, SP1, FOSB, FSCN3, ESRP1, OR2G2, ADAMTS1, OR56A4, F10, OR9K2, OR8S1, MMP2, OR2B2, TBX15, TRAF3IP3, GDF3, OR4D9, SCGB2A1, VSIG4, RAPGEF3, C1QTNF4, AGBL2, IL17F, C2orf78, SPMIP3, HAS1, SLC10A2, OR52B6, PGA5, OR11G2, NPY2R, OR2AE1, ZNF750, REC114, PNLIP, SLCO4A1, POLR2J2, TUT7, ABI3, DYNLT2, HERC5, DUSP21, BPIFC, FBP2, CDCA2, CIB3, PNLIPRP1, DYDC2, CD93, IL4R, C2orf66, POU2F1, NMUR2, DEFB118, CCL2, SLC36A2, UGT2B7, PYGL, MYH13, TP63, SPRR2B
Column: 41598_2024_76949_MOESM1_ESM.docx-0-DEGs

Genes (46): MPP4, NPC1, ITGA2, CHAC2, RHOG, ABCA8, CALB2, GULP1, SLCO1A2, LAYN, HSPA2, HORMAD2, CLDN11, SEMA3G, PACC1, TSPAN8, WIPF1, C21orf91, GPR88, RASGRP3, HLA-DPB1, TMEM31, CNP, LITAF, LAMP2, AIF1L, CCNE2, FAM229B, PLEKHH1, TMEM144, PLXNB3, MYO1D, ICAM5, FA2H, VMAC, PDE8A, CNTN2, SNTA1, ATG4C, LPAR1, CA14, DYSF, TMEM98, GAB2, FAM107B, HSD11B1
Column: 41598_2024_76949_MOESM1_ESM.docx-0-MEmagenta

Genes (425): DLAT, TOR1AIP2, SLC10A5, HEXIM1, KDM2A, MBD6, OSBPL5, RNF31, CALCOCO2, FANCC, HAPLN4, FADS2, ZIC3, SLC35B4, LGALSL, RPLP2, DLL3, GIGYF1, RGS18, HLA-F, IKZF1, RAB3C, IGFL4, STX18, TIPRL, CSMD2, RLIM, MED9, NUP58, TMEM200A, NUTF2, DUSP6, UBTD1, ZNF354C, KIF11, CDC23, FAM110D, SLC13A3, GTF2H5, ZIC5, SEMA7A, GADD45GIP1, HCFC2, SRPK3, NFE2L2, STRN3, HCK, CORO1C, SH2B3, SIVA1, CA8, TKTL1, ELAPOR2, FFAR4, FUS, DLG5, SEMA3F, IL23A, FBXO36, SLC39A8, TTLL4, HIPK4, IGFL2, FBXL14, GTF2F2, SLITRK2, BTK, ANKRD34B, MAP1LC3B2, GK5, ASXL2, RAB40AL, BLOC1S2, LMBRD2, COL18A1, GNG13, KHK, KMO, CAMSAP1, XPNPEP2, NHLH2, ATP6V1B1, FBXL13, GPR65, DCAF12L2, GPATCH2L, TXNDC15, PCSK2, SRFBP1, HYAL2, GPR132, BLM, HTR3B, EFS, SGPP1, RAB14, CCNB1IP1, DPYS, DAP, NOC3L, HTR1F, HYAL3, PARS2, DPF3, GPR146, MECR, SYCP2, FSBP, H3C10, COMMD10, DLC1, IGFN1, STX19, HECW2, E2F3, FANCI, AKAP5, AXIN2, ACTL6A, IFT54, SLC36A1, RAB9A, SEMA3D, RENBP, SRPRB, SLC38A6, IFT22, PALMD, GTF3C4, FAM91A1, C3orf52, MAP3K12, DNAJC5, SH2D1B, IFNAR2, SIRT4, GPLD1, SEMA4D, H1-3, BSG, SNRNP200, INKA1, TEAD4, STYK1, SLC7A1, ENPP4, HTR2C, CDC20, GPR52, FXN, TTLL6, VN1R1, DNAAF2, VAT1, TXNDC17, FANCL, TYROBP, PEX13, DUSP9, FSHR, BOLA1, CFH, SEMA3A, MOCS3, ACVR1C, TREM2, ABHD4, MID2, PICK1, PLAC8L1, TRHDE, PTP4A1, RAB8A, MTNR1A, CDC42EP5, MEN1, EMB, EED, PHF20, ADGRV1, PNRC1, NUPR1, CFAP251, AMELX, RPS28, GTF2H2, TAS2R9, PRIMA1, HGD, CARMIL3, CHST6, ITM2A, FAH, AFTPH, DCK, DNAJB4, TRAPPC2L, SPCS3, CHMP6, GPR27, TAX1BP3, CRH, CABCOCO1, RASSF10, BIN2, GCK, PEX12, GNE, MIB1, FUBP1, FUT9, RNF24, TEN1, SLC38A11, H4C8, ADPRH, IGF1R, DNAJC2, DHFR, MCM2, CFAP44, RAB18, ID4, HS6ST3, ANAPC16, TEAD1, FYB1, FUT3, CASKIN1, FBXO30, MTHFSD, KIF22, DAPL1, ANKLE1, GPR34, PPP1R3C, GPR19, ZIC2, SNAI3, TRMT61A, CC2D2B, MAPK15, PHF10, NODAL, GON7, PARVB, TRAPPC10, ICAM3, SERPINH1, SLC16A11, MED1, STRAP, XBP1, PMFBP1, H1-4, STYX, MEI1, PRADC1, SERPINE1, ANOS1, CAT, VPS33A, PPP1R1A, KIF1C, SPEF2, DKK1, CXADR, TRIP4, UBLCP1, SYT6, BCL9, SIRT6, IK, C4A, EGF, RNF43, GPR160, OSBPL7, ZNF7, FADS1, COX7A2L, VN1R5, INSYN2A, SLC14A2, ADRB3, ACCS, JPT1, RPL7A, TAS2R4, DLG4, ABCA10, HS6ST2, RAB17, RAB30, NKX3-1, TRIM7, HLA-DOB, ZIK1, TIPE3, SLC12A4, OSBPL3, MDGA2, DNAJC6, DPT, VASN, DNA2, REPS1, PAQR8, MBD3, FUCA2, EFCAB12, P4HA1, TMEM260, NKAIN2, TIMP4, GTF3C5, SLC33A1, DPYD, CLVS1, GLIPR1, CUX1, ACVR2A, VAPA, STX8, H4C1, MON1B, SEMA3C, DPH2, GPR179, LTB4R, SKIDA1, KBTBD12, FANK1, ENPP6, CALCOCO1, SLC35E4, SMARCE1, HYAL1, E2F7, ADGRG1, MAP3K13, HSD17B14, FRS2, TSG101, RAB8B, ID1, ATP6V1E2, ZNF354B, NUSAP1, FBXL16, MBD5, NT5C2, PANX2, KIN, SGMS2, MBD4, RAB5B, LMNB2, ELOF1, CIT, DUS3L, WDR75, GPR158, ABHD8, PARVG, FPGT, TCEAL3, HSD17B13, EIF2AK3, RIOX1, DLX6, MCMBP, CFLAR, DNM3, PEX5L, CPPED1, WDR41, FBXO33, RAB13, FRY, WDR44, FAS, MBIP, FCSK, KIF3A, DUSP2, RNF11, SLC37A1, RABGGTB, DUSP7, SYCE1, SH2D4A, GGH, KL, DUS2, SPIN4, GPNMB, MAP3K15, GPR63, PLK5, SPDEF, SERPINB8, GPR108, CYTH4, BCHE, CBL, SMARCD2, MIDN, VAX2, GCHFR, GPR55, ZNF322, SLC16A14, SGPL1, ADRB1, WDR27, SLC35E2B, MINPP1, KIF24, ZIC1, HLA-DOA, ATF7IP, RAB3D, DPF2, PCSK4
Column: 41598_2024_76949_MOESM1_ESM.docx-0-MEturquoise

Genes (457): IGF1, CDKL1, GAS7, FSIP1, SHD, GPRASP1, CDH17, SP4, LYZ, TK2, GSDMC, TMEM164, UBASH3B, TRPM2, BICC1, CFAP96, AGFG2, DDIT4L, TMEM119, COL5A2, NEMP1, LAMTOR2, ZFP14, KLF5, GALNS, INO80C, TMEM67, NOP58, DCAF15, TRPM4, ADAMTSL2, TDO2, TTL, TACR2, COL4A3, PARP1, SUCO, FZD7, BMP6, RBKS, CLXN, RCL1, POLR1E, KIF21B, RARA, ADIPOR1, NR4A2, TMEM47, EAPP, COL9A2, IGSF8, PHKA1, XPR1, KLK8, MTERF1, COL9A3, PLXDC1, RCBTB1, SERBP1, MOGS, RICTOR, COL6A3, DENND2A, DDIT3, SMARCA1, TAF12, SFN, TDP1, KIF13A, EFCAB7, KATNA1, RBAK, BTBD2, ATG2B, TUBA4A, ECHDC1, ADAMTS9, BCL2A1, CACHD1, FAM135B, TC2N, RFK, PRKRIP1, ABHD18, CACNG1, NUDCD1, HEXD, RESF1, TMEM198, BBS12, NEB, SP8, VMP1, CALHM1, TRPM7, MPDZ, PDE3A, TMEM175, INHBB, MPL, PSRC1, MMP28, POLR2J, MME, COPZ2, AMY2B, TMEM68, NIPSNAP2, SCML2, PSD, MMD2, ADAMTS19, KCTD20, EFCAB5, CEP43, COL1A1, ZNF518A, MON2, GCC1, INO80B, STARD3, LIMS3, TIFA, E4F1, ARMH4, CELF5, GALR1, TMEM117, SETD6, PSMB9, MPND, FZD6, GABRG2, TARP, TAP2, C1GALT1C1, HS3ST3B1, TXNDC9, KCTD17, SYK, SPX, NOP16, KIF20B, FARS2, GCC2, KIF16B, FAM120AOS, KLF7, HSPBAP1, SETD7, CXCL1, MAVS, KBTBD8, BST2, IGSF9, AP1AR, RPS20, CNKSR2, NDRG4, ATG9B, ZGRF1, NECAB1, TSPAN12, MROH1, RAI14, ZBED3, LIN54, FAM241A, SPSB1, BBS10, RNPS1, CHST10, LMTK3, BRI3, XPO4, PATZ1, NOP10, GNRH1, GUCA2A, PCDHGA11, COL10A1, KLF4, WBP2NL, PACRGL, PGRMC2, SLAIN2, ZFP37, TMEM182, GATAD1, MAD2L1, TRPC6, STK26, LRCH1, TMEM65, TSPAN14, GABPB1, CCDC184, NFXL1, ADSS1, UPF3A, NR1H2, HOMER1, CHST13, ZFYVE19, TNIP1, OAF, ZMAT4, PPP1R2C, FKBP11, REC8, PDGFD, EHMT1, PHRF1, CAMK2N2, COL5A1, ZFP90, IER3, ADAMTSL5, ST6GAL2, NSUN3, HSD17B6, RLF, DCAF13, NFRKB, SF3B2, PPL, PDE12, H2AC8, LEAP2, TMEM116, GLRA2, PDE4A, MFF, TMEM54, RBL2, MLF1, TMEM263, MSMP, MVK, CNKSR1, NICOL1, MTRR, NUDCD2, MAD2L2, ATG12, POLR2B, CDKN1C, TGM7, UTP23, LTBP4, CALCRL, BTBD1, LLPH, NR1D1, MMP3, METTL25, GAS1, ESRP2, RAMP2, ZKSCAN5, C12orf57, ZFHX3, RAC1, FLRT1, LIN7C, ME2, MN1, INHBA, ZFYVE28, MLKL, H2AC19, ANO3, CXCL16, NOL10, TMEM100, MMUT, CUZD1, MORC3, MMACHC, ODAPH, DZIP3, RAI2, MTARC2, RAD51AP1, SPAG11A, PTGER4, TMEM108, TFR2, SYT14, TAF5, DORIP1, DALRD3, GDF5, MPI, BRD2, TMEM134, ITGA2B, DUSP14, DSC1, CCL4L1, PRPF19, MOV10, LIN37, MT1F, NEUROD6, LTB, XRN2, TMEM88, MTDH, POLR2K, TEF, GABRG1, HSD17B3, GET1, SLC49A3, STARD10, RLIG1, HACE1, H2BC11, MORN4, USP6NL, C3AR1, TNFSF10, PSMG4, SRC, ZFP28, DUX4, PDE3B, TMEM107, INSIG2, NR2C2, PIR, SELENOP, UTP15, PPP1R12A, TBCE, RDH5, SUPT20HL2, C4orf46, NAA25, NELFE, TRPC4, SUDS3, GCKR, ADAMTS3, ARHGAP42, HSD17B10, HEPN1, TSPAN15, NOMO3, RAC2, MIF, PEX11A, KCTD12, GALR3, TBX3, GAST, KRABD2, PRPF18, GCLC, PDAP1, TMEM184C, PUS10, SHB, ELAVL4, HIF1AN, MCC, POLR2F, POLR1A, DRC8, ARAP3, TUBGCP6, NSMCE2, ZFPM2, ESRRA, RCE1, TRPV2, GSDME, SLIT1, TMEM33, NECAB3, ADAMTS8, CDH26, HLA-DPA1, DOCK4, UTS2R, MMADHC, MSANTD1, NSUN4, BMP4, GALNT14, GPSM3, BMPER, PSIP1, CKAP2, NEUROG2, VIT, RARB, MMAA, ETFBKMT, POR, GCOM1, TAL1, ZNF112, NCEH1, TRUB2, TRMT6, TK1, FLRT3, IER5, SMO, POLR3F, MACROD2, TMEM130, GCAT, SNIP1, TMEM14B, LMOD1, GAB1, CXCR4, MAD1L1, RAP2B, SENP6, RCBTB2, RBL1, MRM1, KIRREL1, TACO1, TCN2, GALNT17, RYK, ELAVL1, TESK1, TMEM143, CAPN11, TET2, ZNF518B, TMEM44, TACR3, TLCD1, ADAMTS5, CACNG5, MBTD1, EFHC2, TMEM138, STXBP5L, TARS1, N4BP2L2, UNG, SEL1L3, WDSUB1, NLN, L1CAM, NOCT, ME1, COPS8, DRAM2
Column: 41598_2024_76949_MOESM1_ESM.docx-0-MEturquoise_1

Genes (434): GNAS, ZNF776, HOXB13, ATRNL1, GPATCH2, TMEM45A, TMEM214, GLUD2, POLD3, INMT, OGA, ZNF787, METTL2B, IL34, HNRNPA2B1, SMIM7, POLA1, SAP30, GIT1, TPK1, GSE1, TRIM44, TLR4, ZNF701, TRIM66, LPAR3, HEATR4, ZNF550, HEATR6, PCDHA5, TMEM255A, ARHGAP33, SH3PXD2A, PDIA2, RMC1, NASP, PCDHB6, TRIP10, POFUT4, TBC1D26, EFCAB14, SALL1, KRT16, KRABD5, SNX10, TBC1D16, GFM2, DRC10, OR7C1, BECN1, UBR3, MGAT1, PER1, ZNF782, PICALM, ULBP3, PLEKHF1, TERF1, ZNF652, SS18L1, TMEM41A, ZSCAN25, EEF1AKMT2, NOVA1, KPNA2, RFC3, GIN1, SLC16A1, RIN1, EDAR, ARHGAP10, SNX24, ZNF480, LRIT3, SLC17A6, BICRAL, GMFG, TLL1, APEX2, PGLS, GNB4, CA13, MINK1, SEC22B, NCAPD3, ZNF799, TMEM39B, MECP2, SEC16A, RND3, NXPH1, ATPAF2, EMID1, AEBP2, THAP6, PIH1D2, IRF8, ZNF844, TLR7, H2AC25, KPNA5, MPHOSPH6, SYTL4, PEMT, NEMP1, ZNF445, COX11, B4GALNT1, COX10, FAM78A, MYO15A, TBC1D8B, THAP2, DPY19L2, PDIA4, TNFAIP8, TMEM167A, NCAPH2, MAP1LC3B, PCDH20, ZNF630, NUP210, SALL3, TRIM21, PLEKHG3, CCDC102B, XPA, R3HDM2, DCAF17, MED25, GJB6, TEX30, EAF1, HERPUD2, PLEKHH3, KIR2DL3, ZCCHC24, GFI1, ZNF839, TEX15, YTHDF3, ZNF625, ATRIP, SSBP1, ZNF473, OXGR1, THAP5, SLC16A7, TMEM161A, ZNF431, THAP1, HTATIP2, MED16, IL18, ZNF517, TBC1D20, ZNF597, CCN5, MAP1LC3C, NRARP, EAF2, CDC50A, KSR1, LAMTOR2, PCDHA4, PDHB, P2RX7, GMIP, ACBD3, PCDHB7, SPTBN4, C8orf48, IPO8, LRFN4, NAE1, CDYL2, COTL1, TRMU, TRIML2, GJB1, LACC1, TRIM38, MED21, GJB2, ZNF777, LDLRAD3, IQUB, VGLL4, SYTL3, KITLG, ATG14, FAM114A2, CALU, TTF2, ZNF582, INF2, ZNF569, EPB41L4A, DMRTA1, TANC1, COMMD2, ZNF620, INTS7, B4GALNT4, MTMR9, ARPP19, PSENEN, STK17B, ZNF507, ZNF547, GNG4, COX16, IRS2, ZNF770, EEA1, ZNF573, MTFR1, TRABD2A, ZNF559, RFX7, RANGRF, PLXNA4, ALKBH3, ZNF561, TRIM27, ZNF429, ARMC7, ZNF562, MED1, B3GALT4, TPRKB, PAN3, ZNF599, ACAP3, STN1, BABAM1, ZNF420, TSNARE1, SMARCAD1, NEMP2, LRFN1, ZNF484, ZFR, ZNF641, KRT3, SNX32, MED14, POLD1, ATP7A, ARHGAP29, TNFAIP3, ZNF410, GGT5, MYL3, TIMM44, GJD3, KPNA3, ZNF710, ZNF529, TMEM170A, CAVIN3, PHTF2, TSKU, GLI3, ZNF774, TMEM183A, ODAD2, ZNF764, CATSPERG, DPY19L3, SNX13, GOLT1B, SEC24A, CIITA, ATP5PO, TRIM56, P2RX4, GEN1, RANBP2, SAP18, LAPTM4A, ZNF432, YAP1, MCUB, ISY1, DZIP1L, C2orf15, SHROOM1, MEGF10, CLHC1, APMAP, KRI1, ACTMAP, YY2, C19orf18, PDK2, GLI2, TLK1, SSBP2, H2BC18, ZBTB49, SNX14, FAM76B, ATP9B, TNNT2, ZNF593, TRAM1L1, RHPN2, GTPBP1, RIN3, CHURC1, SNRPD1, KRT84, B3GALT5, TMEM179B, URB2, CACNA1A, ADGRL3, TLE2, ZNF592, SMPDL3A, ZNF554, TPX2, SNX19, SORBS3, C2CD5, IRF5, POFUT3, ARMC5, NUDT11, MROH6, ZNF385B, CDK13, TBC1D2B, ZNF766, HTATSF1, CDC37L1, RANBP9, RHCG, IZUMO1, KPNA1, ZNF714, ZNF555, THAP9, ECRG4, NAV1, IL32, CELF3, PCDHB5, RNF8, RSPH9, ARHGAP27, SLC35F6, LYPD6B, GMPS, B3GALT2, ZNF521, TOX4, TUBE1, NOXA1, GGT7, EFNA1, PDK1, TAF6L, KANSL1L, PEX5, SMNDC1, SNX31, PLEKHG4, TMEM150A, TRIAP1, SNORC, C8orf58, ZNF608, RELN, MED11, IL17RE, IMP3, C19orf47, TRMT9B, TPP2, TRIM65, TRIM48, PCDHB2, ZNF772, MYH7, KIAA0753, HSFX1, RFNG, ZNF830, ZNF609, WAPL, PAX6, REM1, ZNF546, EFNA5, PFAS, ZCCHC10, CEP120, ZNF823, XYLB, ZNF385C, ZNF526, TMEM94, TPBG, ZNF800, TSLIG2, RNF2, STK32B, RINL, NXNL1, ZNF791, MTCL1, CEP164, PHLDB2, C19orf44, CA12, THAP4, SARDH, IRF1, GLT8D2, FAM174C, ATP4A, CMTM5, ZNF843, CACNA1B, ZNF775, POLE3, COL26A1, SZT2, CDC42SE1, ITPRIPL1, NUDT12, ZNF675
Column: 41598_2024_76949_MOESM1_ESM.docx-0-MEturquoise_2

Genes (443): THG1L, RNF125, CYP51A1, EML5, AGPAT3, LHFPL3, LCAT, PARD6G, ENTPD4, EMX1, CBX7, NRBF2, ARGLU1, ZNF350, ZNF320, PPIB, TM2D1, CHPF, NTNG2, GRK6, UBE2Q2, RNF103, TNFRSF11A, RBBP7, FAM13B, TYW3, GUF1, SCNN1A, NEXN, SOCS2, BCAT2, C6orf62, CCDC190, PIBF1, ZNF337, MYBPH, TMEM132E, NEO1, ACCS, CLEC5A, PKIA, C1orf162, CYP2C8, NDUFA5, ZNF233, LRIF1, NFIC, ANKS6, KCNK1, CDH9, ABRAXAS2, HSP90B1, PHF3, CACUL1, PABPC1L2A, BEND5, AAGAB, GFOD2, TTC21A, CCL8, SLC46A3, SDHAF4, MSANTD3, RNF19B, PHC2, PIGG, ZNF281, PLIN1, NCAN, EIF3C, CLEC2B, ZNF222, LRP2BP, EPRS1, CBX1, KLF10, SPRED3, TMEM106B, EVI2B, TWF1, NEXMIF, KCNE4, ADSS2, PTCH1, SURF2, RAB27B, LYPLA2, PIGC, ZNF121, PIGA, ARRB1, CHN2, LCOR, LRTM2, EXPH5, ZNF101, KCNT2, AFG2B, CZIB, CFAP46, ZNF181, PKN1, PLGRKT, POC1B, MYBL1, NIP7, MRPL4, CEBPG, ZNF300, LRRN1, PDSS2, BIRC3, NET1, SLC27A3, HAUS6, KCNH5, VSIR, B4GALT1, SPATC1L, APOC1, SSRP1, ZNF189, ABI3BP, SLC27A5, RSRC2, ZNF343, ETAA1, NDUFS4, UBE2R2, GSAP, ZNF154, ANAPC13, FAM184B, UBE2Q1, RIPOR3, APPL1, TFAP4, TYW1, ZBTB1, USF3, HDAC4, FAM47E, FAM8A1, IGSF11, ZNF236, RASGRF1, PACSIN3, ENTPD5, FAM81A, RPS6KB1, TMEM132B, GPATCH3, RORB, ACIN1, NIPAL1, ZNF391, WBP4, CLEC4F, RNF207, ZNF224, ST6GALNAC1, METTL18, AS3MT, DDX20, FKBP9, SACK1H, PKN2, PIM2, APOL6, KLKB1, CES4A, B4GALT5, GINM1, ZNF347, CD46, CMYA5, CCL3, HSPB7, RPS2, CKS1B, ZNF227, SCUBE2, ZNF146, ZNF318, RDH13, RASL11A, ADAM20, KLHL9, MSS51, RASL10B, ZNF329, NRIP3, RAET1E, SLC22A9, RRS1, LRRC37A3, FAM193A, RBBP6, RPIA, TOM1L1, ZNF296, CDH1, MNAT1, AGPAT5, CBX8, IFFO2, PIWIL2, KCNK6, PNO1, PIGK, ARRB2, BRMS1, U2AF1, PI16, PIN4, B3GNT9, B3GNT5, RRN3, PKIB, ENTPD7, GOLGA4, ITPRIP, TCF7L2, PHOSPHO1, ZNF205, NCK1, ZNF366, SLC22A6, ZC3H8, FAM50B, THBS1, DDX21, ZNF143, RPS5, RNF138, PRXL2C, P3H2, FAHD2B, TSHZ3, ANAPC11, MTMR12, ZNF221, ZCWPW1, YIPF7, CBX2, ZBTB35, FAM204A, NBEA, CDO1, MEGF6, RSF1, CTNND2, GRPR, CYRIB, GRM2, RRP8, ROS1, ELL3, LRP10, ZC3H4, ST6GALNAC3, RTP4, ORC4, SLC46A2, DDX28, CYP2S1, AAMP, CAAP1, TCF7L1, GSTM5, VLDLR, ORAI1, GPD2, CHML, RAB11B, CD99, PMP22, C1orf159, GRM8, RPS6KL1, WDR1, PIM1, NTHL1, RNF149, TUBB4B, RDH14, CRIP1, ATP13A5, ZNF254, UBE2D1, RNF130, MEIG1, CD53, FRMPD1, GPX7, TCTN2, CCDC181, RNF111, BCAR3, KCNV1, ZNF365, HIGD2A, GPS2, PPP2R2A, SRGAP3, ZNF334, NCLN, TXN2, ERICH3, CD24, NUP210L, CDK8, MRPS18A, EPN2, CCDC88C, CARD19, LAP3, ZNF367, RAET1L, RNF157, CIRBP, GRM1, MINDY2, PDRG1, ZNF33B, PTF1A, GFRA1, TWSG1, FAM131C, GPC5, PTPN18, ADAM15, NIT2, MCCC2, ZNF117, SMIM12, RDH12, LCP2, POLR3GL, SRGAP1, ZBTB2, H6PD, ZNF175, VPS16, NDE1, ENTPD2, TNFRSF10D, METTL9, CDH2, GPC6, CRIP2, TASP1, ACP6, AGPAT1, ELF4, SLC26A9, ZNF235, SLC26A2, EIF5B, SDHAF3, PMF1, GPR6, FDXACB1, TADA1, KCND2, YBX2, CRLF1, KCNJ4, HDAC8, C1orf115, ORAI3, ZNF33A, OVOL2, ZNF341, MIS12, HDAC6, NFYA, ST3GAL4, TUT1, CLEC1A, PLK2, GSTM1, PDE10A, PHOSPHO2, PPT1, SCAND3, KATNAL2, CUEDC2, ZNF333, LHFPL2, RPS6KC1, ZNF229, RNF133, CHGA, NOAZFP, DENND1B, PDS5A, MCRIP2, RSPO3, RPF1, PON3, F11R, CLEC9A, PJA2, AUNIP, COL27A1, ERI1, ZPR1, ZNF184, TCEAL9, PTPN14, EHD2, TMEM254, TNFRSF13C, SLC19A2, EIF3J, SOCS3, CALHM1, SOAT1, CWC27, PLK4, SLC23A3, EPS15L1, SLC47A2, SLC27A2, MYD88, ZNF345, NID2, RDH10, SPIN2A, DDX46, TECPR2, KCNA6, ADAM10, HHIPL1, EID3, GDF11, NIPAL3, PMM2, MTRF1, CD58, GDF10, PTPN11
Column: 41598_2024_76949_MOESM1_ESM.docx-0-MEturquoise_3

Genes (460): CLK1, RAB40A, ZMYM1, DEFA5, AMER3, DNAL1, EXT1, CTXN2, KCNK13, CLDN1, THUMPD1, PUS3, JAG2, CTF1, SH3BP5L, CYP4F12, LIFR, SLC24A3, TSEN15, TCEANC2, ANO1, ACTG2, SWT1, WEE1, C1orf56, MYLK4, IFTAP, SMG8, ANAPC15, MYO1B, DLGAP3, CTSA, GALNT2, CTTNBP2, SCGB1A1, ANAPC2, RARRES2, AGPS, UCK1, LRRC14, NRN1L, RBM8A, DNAH7, PREB, SIRAL1, MYO10, ANXA7, CEP57, ALG5, RTL8B, GIMAP2, ERC1, NT5C, MRPL15, XYLT1, SMAD7, DEAF1, PWP2, MYOCD, NSD1, WNK2, LAMC3, C11orf58, CENPK, NRAS, ZC3H12B, IGDCC4, GZMB, PXDN, HAUS2, PRTG, HYCC2, UBXN11, EMILIN2, SAV1, GPATCH11, HOOK3, FOXN3, GALNT6, PPARA, CLP1, CCDC93, NKAPD1, ACVR1, LRRC8B, RBFA, KCNIP3, CYBC1, VAT1L, ADPRS, BEND2, AMOT, PLGLB2, KCNJ13, TSPAN6, RHOXF1, ALPL, FOXF2, CCDC50, EPB41, SLC41A1, PPP1R17, SKAP2, ASB12, TIPARP, C11orf71, HMGN4, GLB1L2, DPEP3, SIGLEC8, BTN1A1, ACRV1, CTDSPL2, ANO4, ATP2C2, ARHGEF2, PYROXD1, SLF2, GON4L, LAMA1, ASCL2, COL20A1, RYBP, UBL7, SFTPD, S100A10, MEOX2, CCDC80, MRPL19, CPT2, PPP4R3B, VASH2, EFCC1, ACSS3, SCAF8, UCP2, CNST, SAMTOR, PYGM, NCKAP5, CENPF, LGTN, RHBDL3, GKAP1, CNGB1, G3BP1, LMF1, ZDHHC12, ZFAND4, NEGR1, SMAD4, KDELR1, LMO2, NAT16, CNOT12, TSSC4, NRROS, KRTAP5-8, LY6G5B, ATP10D, ISOC2, CFAP100, ACTN2, MIEN1, ESF1, LNX1, PPP1CB, FAM124A, WIF1, CCDC39, LETM1, AMZ1, MAMDC2, ZGPAT, NPLOC4, MRTO4, ZSCAN2, NTN5, CPLX3, ISOC1, RNF214, EXTL1, METTL21A, WNT2, SLC25A30, GALNT7, CCDC62, SLC39A10, OTUD7A, LEO1, SLC25A41, FCGR2C, FAM117B, RASL12, PTX3, RBM33, LPCAT2, PKD1L2, SPATA13, NAA35, PACC1, CRAT, SAMD13, SLC25A13, DEGS2, CTCF, CENPO, OTOL1, TM4SF1, HIVEP3, CTBS, ALOX5, CCDC22, ZDHHC23, BKGD, JAKMIP1, FAM221A, CLK4, CADM3, GFUS, NSRP1, CLTC, CPNE3, KCTD6, NTSR2, AMN1, MERTK, PGAP1, NAP1L1, CRTC2, ETFB, PRB4, C11orf68, DCBLD1, C2CD4B, LCN12, NPM1, PRR7, LCNL1, PLA2G10, LNPEP, MYO1E, THUMPD2, MYO5C, NPFFR2, C18orf32, LAMB1, S100A12, AKR1D1, PLA2G12A, CLPB, FYTTD1, ODR4, CELSR1, RFLNB, PRSS23, ATP11A, CGAS, LRRC55, COA4, RTN4RL2, SLC25A16, PTPRJ, TEFM, SFSWAP, ANO2, CYB5B, PEBP4, CEP57L1, COG5, DZANK1, FAM120C, TRAFD1, FOXD4, METTL25B, SREBF2, SLC39A12, HOOK1, CCDC8, ACSL4, EXD3, PPP3CC, ATF7IP2, HBP1, NCAM2, CRABP2, CPNE4, IFIT5, FAM153A, ERN1, SFRP4, PEAR1, SLC25A37, COL21A1, CRTC1, PRSS35, ERI1, CNN1, IGFBP6, SUV39H1, RFXAP, THOC2, NDUFAF1, GDPD3, PPP1CC, CMTR2, AK9, HSPA1A, ZDHHC2, ETHE1, KIAA0930, NKRF, RBM24, COCH, FMNL3, OTUD6B, CLDN23, RBM25, CTXN3, CADM4, RHBDL1, ERI2, ZFTRAF1, SLC25A17, LIN9, MVB12B, CLGN, ABHD13, NPR3, ZMYM4, C1orf87, UAP1, RBM27, ARL13B, SULT1C4, DNAH5, SLC39A11, COG3, PARP12, CAMKK1, SNAPIN, SNAPC5, ZC3H12C, IL20RA, PRDM8, COP1, GLMP, SH3BP2, LNX2, SLC6A12, UFM1, RAB33B, ANO6, LRRC39, COQ2, KCTD3, HOOK2, CEP97, C1QL3, TEX13A, AFF3, CCDC89, SLC25A32, PGBD3, UBIAD1, AP5S1, EEIG2, SAXO2, ACTR8, H3C15, PRPH, GIMAP1, CCDC91, SH3D19, PDZD7, CEP83, SYCP2L, KYAT3, CTR9, AGRN, C6orf163, ALX1, MAK16, PM20D2, AMMECR1L, ANPEP, COBL, LRRC34, CTSO, CSAD, STUM, SRSF3, C1orf50, NIPSNAP3B, RBM45, ARL17B, CFAP300, MYO7A, CHRNB4, SH3GLB1, ADTRP, HBEGF, YJU2, USPL1, PDZD2, ASF1A, EPOP, AGAP3, CPNE8, C1orf94, UQCC3, CHCHD3, PSD2, PRSS27, RPRD1A, PPP4R1, GIMAP5, CHRNA1, ERBB4, KCTD9, FAM217B, CROT, FAM151B, BCL6B, DCBLD2, LETM2, PTGES, ALG1, PRAM1, ANAPC5, IFT25, SPINDOC, SCGB1C1, MED13L, METRN, GDPD5, DNAH12, TMEM248, AMER1, AFF2, NALF2, WNT5A, ATP8B4, RIC8B, SMCO4, CEP76, BEND5, ARHGAP5, ANLN, CTSH, PARP10, INTS15, NRN1, HACD1, HIKESHI, SLC25A33, HMGN1, CD300A, CENPQ, TAB3
Column: 41598_2024_76949_MOESM1_ESM.docx-0-MEturquoise_4

Genes (452): DERL2, MCPH1, SLC4A2, DERPC, UPRT, MRPS31, PLAC9, EPHX1, TEDC2, PLSCR4, SRSF11, IL1RAP, TOR2A, LARP4, LYZL4, SLF1, WWC2, LVRN, ANKRD11, PCDHGC5, MYOZ1, TAS2R19, MRPS35, IGIP, MAP3K5, RNASE4, USP38, NCOA1, CNOT8, DNAJC14, USP45, HELZ2, CERS5, P3H4, EPDR1, ERMP1, STON1-GTF2A1L, EXOSC9, ZNF30, HDAC11, PRKD3, KLHL18, TTC14, CNTN5, ANKRD42, DAGLA, S100A3, PCDHGA2, EPB41L5, RALGAPA2, PRODH, TP53INP1, LEPROT, SAMSN1, SMG5, FOXD4L3, TBC1D2, TMED7, ATG16L2, SELENOK, CRYGA, ACAD11, MRPS17, USP15, NUS1, LYSMD3, NCOA5, JRKL, NAA16, ZNF19, SDC4, ATF1, ARID5B, PCBP4, CEMIP2, CRYBB2, PRKAB1, CCKAR, UBAC2, PCDHB10, CD248, PIDD1, UBA3, RWDD2B, TAS2R43, CIP2A, CASP8AP2, FBXW12, B9D2, ZNF18, TAS2R31, POU6F2, CSAG1, SHISA4, SMIM3, SOWAHA, ORMDL3, TMOD2, RMI2, KDM3A, ZNF76, PSMD10, CCND3, SMC6, ANKRD39, C11orf21, SIM2, ATG5, TDRD7, AUTS2, ELAC2, HCRTR2, BTN3A1, SNRNP27, SLCO4C1, QTRT1, ANGPT1, UHRF2, TM9SF3, MAML2, PPIL4, SLCO5A1, STAG1, CYTH4, USP28, ZNF81, FBN1, OR56B1, SHQ1, WSCD2, C15orf40, WWC1, LARS2, ADAP2, ZBTB44, PTRH2, SGCB, CRELD2, IKBKE, DNAJB11, NALCN, LURAP1L, WFDC6, TARBP2, ANKRD37, ZSCAN29, TAS2R50, UHRF1, KLHL36, ADCK5, UBE2K, ULK3, NKIRAS1, URAD, MAPKAPK5, KATNBL1, CRYBG3, USP18, UBE4A, ARSF, TTC36, CAND2, FGFR1, PPM1D, HCCS, EIF1AD, AK9, HIBADH, PCDHB14, TAS2R30, PIK3R5, TDRD3, CYP20A1, RPAP2, NRXN2, HBS1L, SMG6, FBXL6, MAP3K9, CPT1A, MADCAM1, MICAL1, SLC4A11, SOX17, ADAP1, FGD5, LYSMD1, LGALS3BP, CCNJL, TARDBP, ZNF57, ANKRD50, RWDD4, EIF2S2, KDM4A, DNAJC21, MTRES1, JPH4, FCF1, ASPH, HELB, POU3F4, FBXO8, CPSF6, DCPH1, DNMBP, FAR2, AGO3, TBC1D9, RHEBL1, SBNO2, CSGALNACT1, RPAP3, USP25, SCAI, PROK1, PRR22, TAS2R46, ARFGEF1, LRRC75B, SOX21, GAL3ST4, PCGF1, IFRD2, GPRC5C, RAB11FIP3, ZYG11B, SH3TC1, PCIF1, PRKAA2, PROM2, ANKLE1, KLHL32, FBXL7, SDSL, KLHL26, MOSMO, MPZL2, ABHD14B, SIX5, TMCC2, APLN, AQP9, CUL5, FBXL4, NAALADL1, CYP27A1, PRR14L, SLC71A1, SMPD4, DHRS12, URB2, IFT80, CLIP1, UNKL, SGCG, LATS2, RASSF5, PYGO1, TMED5, TOP3A, STBD1, FRMD6, BARX2, ASH1L, CETN3, UBE3B, UBE4B, ANTXR2, LSM8, DPYSL4, AGTPBP1, CEP85L, OPLAH, HHEX, NBEAL1, BSCL2, ZNF92, OLFM4, NUDT1, OLIG2, PAFAH1B2, RPS19BP1, BATF3, NUBP2, ZSCAN12, MCOLN1, ARID1B, ANKRD54, ACAP2, UBE2N, SMURF2, TXLNB, SMTN, SIGMAR1, SMC5, SGTA, PNPLA8, AKR7L, LRAT, AGO4, ASGR1, QPCTL, RAB11FIP4, FITM2, KDM7A, PRDM15, LTBR, CENPC, UBE2I, LST1, ACADSB, TP53RK, CREBBP, SLC60A2, SKP1, IL36R, PCDHGA9, ADCY4, NAGLU, VDAC2, RRAGD, SGK1, LAS1L, TOMM70, RNASE8, FGF10, PDCD10, CLMP, UFSP1, ZNF44, PCDHGB6, SCLY, KGD4, SMURF1, DNAJC5G, SAPCD2, SHBG, HHAT, RELCH, PCDHB13, FBXW9, AKAP10, ARFGAP1, TAS2R14, KAT7, CAND1, C9orf153, BAIAP2L1, CRYBA4, POU6F1, MALT1, RTKN2, PRMT7, ERP44, DCANP1, ADCY5, DNAAF8, TAS2R13, PROCR, RNASET2, HEY2, FASTKD5, PRKCH, SMC2, JPH3, LRP5, CD320, FBN3, POPDC2, SMU1, RSBN1L, SFXN4, HDAC10, GPAA1, CD274, HJV, INSYN1, NAALADL2, UBE2B, CSNK1A1, SOX11, EPB41L2, SOX18, CCNG1, UPP1, CNEP1R1, MEIOB, ZSCAN22, TMCC3, CYSRT1, MATN3, ANKRD27, UBE2M, FGF5, PDGFRL, NEDD4L, CD244, EPHA3, TFAP2E, ORMDL1, CCR10, ANKRD28, CLIC4, SDC3, PCDHGC4, TNFRSF25, ACAD10, ARSG, AVIL, TOR3A, EIF2S3, CNTD1, RAP1GDS1, POPDC3, C2CD3, DNAJC30, FRG2C, RIMS4, TTC29, CALB1, TNFSF9, ANKRD49, PCDHGB5, IRF2BP1, PNPLA4, LY6D, TTC33, CD276, CFAP90, CRYGS, TTBK2, HECA, LY75, USP2, CYS1, CAVIN2, PRPF6, PLSCR1, CCNB1, ZNFX1, PRKCD, HEPH, PRPF38B, AVEN, TRMT10A, CAMK1G, EPHA7, SELE, SMPD2, FTSJ3, TATDN1
Column: 41598_2024_76949_MOESM1_ESM.docx-0-MEturquoise_5

Genes (231): LAMTOR5, ABCD3, SSR3, IRAK4, HSPA12B, MTERF2, ZFP2, GPANK1, QRSL1, ZBTB24, PLCB1, TOMM40, CCDC152, ARC, STK4, ITGA9, SRD5A3, GINS2, HRH1, NLRC3, PLCG2, BBIP1, TTLL11, HNRNPH3, CAPN2, CHRDL2, FCGRT, CSTF2T, UTRN, ELOVL5, GEMIN5, TMEM187, TIGD2, REEP2, DBX2, ITGA6, SLC6A6, TIGD4, SPRN, TTLL12, TRAF1, CARMIL3, FICD, BMPR1A, DCTN4, SPC24, SLC4A7, COQ10B, GREB1L, RADX, UBL4B, STK36, ZRANB3, TIGD5, CCDC142, TRABD, RRM2B, ZBTB41, SLCO1C1, CHERP, FLAD1, ZNF280C, RTL6, SPAST, DCUN1D1, GLCCI1, ADA, ARMCX1, SNX2, HS2ST1, NLRC4, NLRP2, SPAG8, DAPK2, SLC22A15, ITGAL, MATCAP1, SNX9, ARHGEF16, PLCG1, SEC62, MPV17L2, CARD6, TGFBR3, SC5D, BMPR1B, GINS4, ABCF3, PLCE1, PAFAH2, SLC29A4, ZFP1, SRPX, MGAT4C, GAS2L1, KDM1B, PLCB3, FOCAD, POU2AF1, BCLAF3, NUP43, NAA30, SOX1, CEP162, CEMIP, OR5B21, ZBTB7C, CREBZF, NUP50, ADORA2A, OFD1, ITGA3, HNRNPDL, ALDH1A1, NOTCH1, SMYD1, EEPD1, KRTAP5-10, OCA2, PRELID1, CCDC127, CASP9, H1-7, ACKR1, MGAT4B, SLCO2A1, ITGB4, MGAT5B, PCOLCE2, KIZ, TIGD7, AZGP1, CHEK1, DGKB, RIPK1, TMTC4, ITFG1, KIRREL3, TM7SF2, FUNDC2, DDR2, GNA14, ABCC4, SSR1, CDADC1, SBSPON, NAA40, ABCC1, DBR1, ITGA5, GNA15, TRAM2, AXL, MLYCD, CYYR1, PRR32, FLI1, ENKUR, ZCRB1, CHMP1A, SRGN, PLCD1, GNA13, HPDL, BAHCC1, ZEB1, TMTC3, EPS15, SLC29A2, ZBTB45, DCST1, STK35, KIFBP, NUP54, CCDC74B, FLT3, DPY30, CLRN3, COQ10A, LMCD1, VCPIP1, PADI2, CCDC112, FJX1, NAA15, TRAF2, CFAP58, LRRTM4, TSPYL5, BAG2, SLC1A1, OGFR, B3GALNT2, TBC1D10B, ZBTB11, RNF213, CHIT1, OLFML2A, CFAP263, JMJD4, FIZ1, ABCB8, PIGP, CAPN9, ATOSA, DGKQ, SOX2, FAM199X, GNAI1, CHMP4A, MYO18A, BAG6, DIMT1, CHRDL1, DSCC1, CAPS2, ADORA2B, SNX4, ASTE1, PRTN3, BRMS1L, CAPN7, ENOX1, HPS3, SOD3, SEC63, FIGN, DDTL, TRAPPC8, SNPH, NAA60
Column: 41598_2024_76949_MOESM1_ESM.docx-0-MEturquoise_6

Genes (12): TRIM59, SOX10, MOG, HHIP, GLTP, FOLH1, CD22, SLC5A11, PRR18, ST18, CERCAM, GREM1
Column: 41598_2024_76949_MOESM1_ESM.docx-0-DEGs_MEmagenta

Genes (223): GBP2, AZU1, LMAN1, MAP9, RPAP1, DVL2, H2AC20, DENND6A, ARHGAP18, RNASE2, PTCH2, BHMT, SVIP, AGAP4, POLK, HBQ1, KCNC1, ARHGAP22, FTH1, STX11, THRB, DDHD1, RFTN2, PEX3, EFCAB3, PBX3, M1AP, EXOC8, MOB1A, STARD4, MCF2, GALNTL6, SPOPL, TMEM184C, GBP4, ACSL1, UPK3BL1, IWS1, ALOX5AP, MYC, IMPA1, OPN1SW, RAP2C, GBP1, CFB, LRRC8C, TRA2B, ESCO1, PDK4, IFI16, AIF1L, SACS, C1GALT1, CDK6, LPL, FAM133B, CREM, CUEDC1, TMEM176B, PLA2G7, PMS1, AMIGO1, MICAL2, NFKB1, DNASE2, ARAP2, SLX4IP, UPB1, RRP1B, SH3PXD2B, FLT1, FEM1C, CXCL2, MED28, IL1R1, PRMT3, CPOX, SAR1A, CCAR1, GHRL, CNPY2, SETD9, GNAI3, NKAP, BFAR, OR4P4, DBH, MOB3B, INTS2, RAB10, NSA2, PTPRG, UBA6, ZNF141, CYP7B1, NIFK, DISP1, EDIL3, ANP32A, ZFP36, GRAMD1C, LGALS3, MOSPD1, PKD2, NUDT7, PTPN4, KLHL2, PRPF39, GPAM, AIMP1, NCF2, SERPINA3, PLD1, KDM3B, APOB, CDC7, TDP2, HADH, LYVE1, KCNJ9, SPON2, RBM7, ARMCX2, ZNF253, ZNF558, C10orf88, DNAAF11, NPL, H2BC21, PERP, GIMAP7, SLC7A7, KAT2B, SUCLG2, MUCL1, KCNA2, ZNF610, KAT6B, ZNF708, PPP1R16B, KRT5, BPNT2, MSC, PXK, NAB1, PSTPIP2, FAM219A, LPAR6, MS4A8, CA5B, ANXA3, IRGQ, WASF2, PPP1R15B, OR2AK2, ZNF83, PRKAR2B, HMGN3, EIF2S1, FGF2, CA4, MKX, SDHD, IFT74, RHOBTB3, CCR1, RYR3, CHRNA4, SLC16A3, DR1, MEX3C, PLIN3, IFIH1, GBP3, FHIP2A, LACTB2, RBM47, CFAP61, SLC31A2, NR2F6, MYOT, TRAIP, ATP1B2, RAP1B, TMA16, SORL1, KRT33B, G2E3, OSTN, BCL3, ANXA4, CLIC1, STAC2, MFNG, DMXL1, S100A8, GSG1L, MINDY3, TRIT1, SULT1B1, SLC36A4, CHD1, PDGFC, TRIM22, A4GALT, PSMA2, EPM2AIP1, MIS18BP1, PNMT, PDE6H, HDC, GIMAP8, SYT2, NHERF1, ADGRL2, DOCK8, RSRC1, XRCC4, ZSCAN23, ECT2, FAM76A, WASHC4, CRYZ
Column: 41598_2024_76949_MOESM1_ESM.docx-0-DEGs_MEturquoise

Genes (130): STX11, SOX10, ZNF708, UPK3BL1, EIF2S1, IFI16, CDK6, PPP1R16B, PDK4, PSTPIP2, PLIN3, PDGFC, HDC, SUCLG2, APOB, THRB, SORL1, RRP1B, ACSL1, G2E3, MCF2, PNMT, IL1R1, AMIGO1, RBM47, TRIM22, EXOC8, SDHD, RAP1B, CCR1, SLC16A3, GPAT3, LGALS3, ALOX5AP, CCAR1, ADGRL2, MS4A8, FAM133B, POLK, SERPINA3, KCNJ9, DISP1, XRCC4, DNAAF11, SULT1B1, PLA2G7, MINDY3, DVL2, MIS18BP1, KCNC1, CDC7, GPAM, PEX3, KLHL2, ESCO1, NAB1, ZFP36, ANXA4, PKD2, FOLH1, IFIH1, GHRL, AIMP1, DR1, UBA6, MED28, RSRC1, LPL, NCF2, GBP4, CXCL2, SH3PXD2B, H2AC20, IWS1, PRPF39, ANP32A, SPOPL, RHOBTB3, KAT6B, PMS1, RBM7, ZNF253, DBH, HHIP, ECT2, H2BC21, GBP2, TRA2B, PTPRG, AZU1, CFB, CHD1, GBP3, NFKB1, GBP1, PBX3, BCL3, PRKAR2B, HMGN3, CA4, NIFK, PTCH2, KAT2B, RNASE2, MOB1A, ZNF141, MOG, RAB10, PRMT3, KRT5, MYC, TDP2, SYT2, SLC7A7, FLT1, FGF2, KCNA2, MICAL2, S100A8, PPP1R15B, GNAI3, LRRC8C, TMA16, LYVE1, CD22, NSA2, GREM1, PSMA2, HADH, NHERF1
Column: 41598_2024_76949_MOESM1_ESM.docx-1-node_name

Genes (22): FOLH1, CCR1, CXCL2, MYC, SOX10, NCF2, LGALS3, APOB, CDK6, S100A8, TRIM22, ZFP36, DVL2, IFI16, ANP32A, GREM1, BCL3, STX11, GBP1, ANXA4, IL1R1, GBP2
Column: 41598_2024_76949_MOESM1_ESM.docx-2-Gene

Paper: PMC11574279
